Gene lists read by software from the paper's tables and supplementary files (Rummagene). Names were converted to human gene symbols, whatever the organism studied; row order is not kept.

Genes (16): EXO1, MSH2, AXIN2, PMS2, CTNNB1, POLD1, TGFBR2, MSH6, PCNA, EPCAM, AXIN1, MLH1, POLE, BAX, PMS1, MSH3
Column: cancers-12-00551.nxml--Unnamed_0
Caption: As shown in **Table 4**  Genetic mutations using NGS method, according to the EMAST/MSI statusGenesEXO1EPCAMMSH2MSH6PCNAPMS1PMS2TGFBR2MLH1CTNNB1MSH3POLEAXIN1AXIN2BAXPOLD1

Paper: PMC7139949
